Paper: PMC6168378
Gene lists read by software from the paper's tables and supplementary files (Rummagene). Names were converted to human gene symbols, whatever the organism studied; row order is not kept.

Column: NIHMS1500761-supplement-8.xlsx-Sheet1-Nearest_Gene
Caption: a genetic variant. Here 42 SNPs were tested for association with 780 UKBB traits30 (**Supplementary Table 6**)
Genes (31): ABO ARHGAP15 BDNF BMPR1B CACNB2 COL6A1 CRISPLD2 CWC27 DISP2 EDEM1 EFEMP1 ELN FAM185A GPR158 GTPBP1 HAS2 HLX LYPLAL1 NALF1 NT5C1B PCSK5 RBKS S100A10 SLC25A28 SLC35F3 TRPS1 UBL4B UBTF UNC50 WDR70 ZBTB4

Column: nihms-1500761.nxml--Unnamed_4
Caption: for analysis (Figure 1). Of these 42 loci of interest, 39 represent novel associations (**Table 1**)  Loci of interest including genome-wide significant variants (p<5×10−8) from UKBB and highly significant SNPs (p<5×10−5) with replication in MGI. Bold gene symbols indicate replication in MGI at FDR <0.1 following Benjamin-Hochberg correction. X–chromosome, DD – diverticular disease, FDR – false discovery rate, GWAS – genome wide association study, EAF – estimated allele frequency. At each locus, a superscript1 or 2 indicates an eQTL and eGene for GTEx v7 sigmoid colon or transverse colon, respectivelyNearest GeneARHGAP15*SLC35F3COLQ*/METTL6GPR1581EFEMP1PPP1R14ABDNFFAM185A, PMPCB,LRRC17LYPLAL1FAM155A*1.70E-09SLC25A28WDR70ABO1,2COL6A1LINC01082P2RY122, P2RY14DISP21CRISPLD2ENSG00000224849UNC50NOV1,2S100A101UBTFSHFM1CALCAFADD6.30E-06ELNCWC27CACNB2HAS2TRPS1BMPR1BENSG00000251283HLXPCSK5ZBTB4NT5C1BUBL4BEDEM1RBKSISL2, ETFA7.12E-06GTPBP1
Genes (27): BDNF BMPR1B CACNB2 CALCA COL6A1 CRISPLD2 CWC27 EDEM1 EFEMP1 ELN FADD GTPBP1 HAS2 HLX LYPLAL1 NT5C1B PCSK5 PPP1R14A RBKS SLC25A28 SLC35F3 TRPS1 UBL4B UBTF UNC50 WDR70 ZBTB4

Column: NIHMS1500761-supplement-5.xlsx-Sheet1-Gene_Symbol
Caption: 42 loci mapped to 99 genes within a distance of 500kb and R2 >0.5 (**Supplementary Table 3**)
Genes (82): ABO ANO1 ARMC10 ASB16 ATXN7L3 BABAM2 BDNF BMPR1B CACNB2 CALCA CALCB CBY1 CHRNB1 CISH CLSTN2 COL6A1 COX15 CRISPLD2 CUTC CWC27 DISP2 EAF1 EDEM1 EFEMP1 ELN ENPP2 ENTPD7 ETFA FADD FAM185A FAM227A FBXL13 GPN1 GPR158 GPR171 GPR87 GTPBP1 HAS2 HLX HROB IGSF10 ISL2 IVD KIF18A KNSTRN LIMK1 LRRC17 LYPLAL1 MED12L METTL15 METTL6 MRPL33 NAPEPLD NT5C1B P2RY12 P2RY13 P2RY14 PCBP3 PCSK5 PMPCB POLR2A PPP1R14A RBKS RCN2 S100A10 S100A11 SCAPER SLC25A28 SLC35F3 SPINT2 SUPT7L TCHH THEM4 TMEM266 TMUB2 TRPS1 UBL4B UBTF UNC50 UPK3BL1 WDR70 ZBTB4

Column: NIHMS1500761-supplement-4.xlsx-Sheet1-Unnamed_6
Caption: diverticular disease and 112 more loci with suggestive associations (p < 1 × 10–5, **Supplementary Table 2**)
Genes (134): ABI2 ABO ACP4 ADCY9 ADK AEBP2 AFAP1 AGBL3 ARHGAP15 B3GALT1 BDNF BMPR1B BOD1L2 BTC BTD C1QTNF7 CACNB2 CALCA CC2D2B CENPK COL6A1 CRISPLD2 CWC27 DAB2 DISP2 DLX6 DTYMK DUSP8 EDEM1 EFCAB13 EFEMP1 ELFN1 ELN EMID1 EPB41L3 FADD FAM117B FIBCD1 FOXL1 FSIP1 FSTL5 GATA6 GPR158 GPR37L1 GTPBP1 GYG1 HAS2 HHIP HLX HOXB5 HS1BP3 HTRA1 IFITM10 IFNGR2 INSIG1 INSR KCNH2 KCNIP4 KCNK3 KIAA1217 KIF26B KLF16 LACTB2 LCORL LHFPL3 LOXL1 LTBP1 LYPLAL1 MANF MAPK12 MAPKAP1 MGAT5 MPP7 NALF1 NKX2-3 NOTUM NT5C1B OPCML PCDH17 PCSK5 PDE3A PI16 PIAS1 PIEZO1 POU2AF1 PPIC PPP1R14A PPP1R16B PRMT2 PYY RARRES1 RBKS RNF146 ROBO1 RPS24 S100A10 SCRG1 SIRT1 SLC13A4 SLC25A28 SLC35D1 SLC35F3 SLCO5A1 SMAD3 SMYD2 SOCS6 STAB1 STARD13 STN1 TBX21 TBX5 TMEM26 TMTC2 TNRC6B TNS1 TPM1 TRPS1 TSPAN9 TXNL1 UBASH3A UBL4B UBTF UGT2A3 UNC50 UPF2 USP36 VAPA WDR70 WFIKKN2 WWP2 YARS2 ZBTB4 ZGPAT ZNF600
